Paper: PMC11906325
Source: Rummagene, which extracts columns of genes from supplementary tables. Genes are given as human symbols even where the study used another organism, and not in the table's order.

Column: fonc-15-1510930.nxml-Table_1-Group
Genes (13): BAP1, CHD4, DPYD, FAT1, GSTM1, KEAP1, MDM4, NF2, PBRM1, PRKN, SMARCA4, STK11, TP53

Column: fonc-15-1510930.nxml-Table_1-Unnamed_4
Genes (12): BCR, CHD4, DOT1L, DPYD, EP300, GSTM1, IKBKE, MCL1, MYC, SMARCA4, STK11, TP53
